Paper: PMC11438291
Gene lists read by software from the paper's tables and supplementary files (Rummagene). Names were converted to human gene symbols, whatever the organism studied; row order is not kept.

Column: 12987_2024_574_MOESM6_ESM.docx-0-Gene
Genes (16): AQP1, CDH1, EPO, IGF1, IGF1R, IGF2, IGFBP4, IGFBP7, JAM2, KL, MDK, OCLN, TJP1, TTR, VEGFA, VGF
